Paper: PMC10771514
Gene lists read by software from the paper's tables and supplementary files (Rummagene). Names were converted to human gene symbols, whatever the organism studied; row order is not kept.

Column: 41598_2023_Article_50959.nxml--Fun
Caption: the effectiveness of CDMO9, the results of the proposed CDMO9 are compared, in Table **10**  Comparison of simulation outcomes for a CEC’2022 test suite for 30 runs (highest classification accuracies are in bold)F1STDF2F3F4F5F6F7F8F9F10F11F12
Genes (10): ATP5PF, F10, F11, F12, F2, F3, F5, F7, F8, F9
